Paper: PMC10523877
Gene lists read by software from the paper's tables and supplementary files (Rummagene). Names were converted to human gene symbols, whatever the organism studied; row order is not kept.

Column: v319.xml-Table_1-Unnamed_0
Genes (7): BDNF CCL2 CRP CXCL6 IL10 IL6 TNFRSF1A
